Paper: PMC7602661
Source: Rummagene, which extracts columns of genes from supplementary tables. Genes are given as human symbols even where the study used another organism, and not in the table's order.

Column: cancers-12-02996.nxml--GENE_NAME
Caption: patients may present with mutated histone acetylation-, methylation-, DNA methylation-, and chromatin remodeling-related genes (**Table 1**)  Mutation of genes encoding for epigenetic regulatorsDNMT3AKMT2AKMT2BKMT2CSETD2NSD2NSD3KDM6AP300CREBBP
Genes (9): CREBBP DNMT3A KDM6A KMT2A KMT2B KMT2C NSD2 NSD3 SETD2
